Paper: PMC11002922
Gene lists read by software from the paper's tables and supplementary files (Rummagene). Names were converted to human gene symbols, whatever the organism studied; row order is not kept.

Column: pr3c00900_si_001.pdf-0-Gen
Genes (5): FASN, GAPDH, GCK, HK1, HK2
